Paper: PMC4065073
Source: Rummagene, which extracts columns of genes from supplementary tables. Genes are given as human symbols even where the study used another organism, and not in the table's order.

Column: pone.0100660.s002.xls-Sheet_1_-_Table_1_-_Table_1-Unnamed_1
Caption: podocytes as potential proteins which interact with the NMMHCIIA-enriched actin-myosin complex (Tables S1 and **S2**)  Human NMMHCIIA-interacting proteins. (XLS)  Click here for additional data file
Genes (611): AARS1, ABAT, ABLIM1, ABLIM3, ACAA2, ACADVL, ACAT1, ACLY, ACO1, ACO2, ACOT7, ACOT9, ACTB, ACTBL2, ACTC1, ACTG1, ACTG2, ACTN1, ACTN2, ACTN3, ACTN4, ACTR1A, ACTR1B, ACTR2, ACTR3, ADSL, ADSS2, AFAP1, AHCY, AHNAK, AKAP12, AKR1B1, ALB, ALDH18A1, ALDH1B1, ALDH7A1, ALDOA, ALDOC, ANXA1, ANXA2, ANXA3, ANXA5, ANXA6, ANXA7, AP1B1, AP2A1, AP2B1, AP2M1, AP3B1, API5, ARCN1, ARFGAP1, ARHGAP1, ARHGDIA, ARPC3, ASL, ASPH, ATIC, ATP2A2, ATP5F1A, ATP5F1B, ATP6V1B2, ATP6V1H, ATXN10, BAG5, BSG, C1QBP, CACYBP, CAD, CALD1, CALM1, CALM2, CALM3, CALR, CALU, CAND1, CANX, CAP1, CAPG, CAPN1, CAPN2, CAPNS1, CAPZA1, CAPZA2, CAPZB, CAST, CAT, CAVIN1, CCAR2, CCT2, CCT3, CCT4, CCT5, CCT6A, CCT6B, CCT7, CCT8, CD44, CDC37, CDSN, CDV3, CFL1, CLIC1, CLIC4, CLTC, CNDP2, CNN1, CNN2, CNN3, COPA, COPB1, COPB2, COPE, COPG1, CORO1A, CORO1B, CORO1C, CRIP2, CRTAP, CSE1L, CSK, CSNK2A1, CSRP2, CSTA, CSTF1, CTNNA1, CTSB, CTSD, CTTN, CUL1, CYP2S1, DAPK3, DARS1, DBN1, DBNL, DCD, DCTN1, DCTN2, DDB1, DDX17, DDX39B, DLD, DLST, DMTN, DNM3, DPYSL2, DPYSL3, DSC1, DSG1, DSP, DST, DYNC1H1, ECPAS, EEA1, EEF1A1, EEF1D, EEF1G, EEF2, EFHD2, EHD1, EHD4, EIF2S3, EIF3F, EIF3L, EIF4A1, EIF4G1, EIF6, EML4, ENO1, ENO2, ENO3, EPB41L2, EPPK1, EPRS1, EPS8L2, ERAP1, ERP29, ESYT1, ETF1, EWSR1, EZR, FASN, FBXO22, FDXR, FH, FHL2, FKBP5, FLG2, FLNA, FLNB, FLNC, FN1, FSCN1, FUBP1, FUCA1, GANAB, GAPDH, GBE1, GBP1, GCN1, GDI1, GDI2, GLRX3, GLS, GLUD1, GOT1, GOT2, GPI, GSDMD, GSDME, GSN, GSS, GSTO1, GSTP1, H2AC11, H2AC12, H2AC13, H2AC14, H2AC15, H2AC16, H2AC17, H2AC18, H2AC19, H2AC20, H2AC25, H2AC4, H2AC6, H2AC7, H2AC8, H2AJ, H4C1, H4C11, H4C12, H4C13, H4C14, H4C15, H4C16, H4C2, H4C3, H4C4, H4C5, H4C6, H4C8, H4C9, HADHA, HADHB, HARS1, HAT1, HDLBP, HEXA, HK1, HMGB1, HNRNPA2B1, HNRNPF, HNRNPH1, HNRNPH2, HNRNPK, HNRNPM, HNRNPU, HRNR, HSD17B10, HSD17B4, HSP90AA1, HSP90AB1, HSP90B1, HSPA1A, HSPA1B, HSPA2, HSPA4, HSPA4L, HSPA5, HSPA8, HSPA9, HSPB1, HSPD1, HSPH1, HYOU1, IARS1, IDH2, IFIT1, IKBIP, ILK, IMPDH2, IPO5, IPO7, IPO9, IQGAP1, IQGAP3, ISG15, ITGAV, ITGB1, JCAD, JUP, KHSRP, KIF5B, KPNA2, KPNB1, KRTAP4-7, KRTAP5-1, KRTAP5-10, KRTAP5-5, LAMB1, LAMC1, LAP3, LARS1, LASP1, LCP1, LDHA, LDHB, LIMA1, LIMCH1, LMNA, LMNB1, LMNB2, LMO7, LPP, LRPPRC, LRRC59, LTA4H, LUZP1, MACF1, MAP1B, MAP3K14, MAP4, MAPRE1, MAT2A, MCM4, MCM5, MCM7, MDH1, MDH2, MICAL2, MPRIP, MSH6, MSN, MTHFD1, MX1, MX2, MXRA7, MYH10, MYH14, MYH9, MYL12A, MYL12B, MYL6, MYL6B, MYL9, MYLK, MYO18A, MYO1B, MYO1C, MYO1E, MYO5A, MYO5B, MYO6, MYOF, NAMPT, NANS, NAP1L1, NAP1L4, NARS1, NCEH1, NCLN, NHERF1, NME1, NME1-NME2, NME2, NNMT, NONO, NPEPPS, NUCB2, NUMA1, NXN, OR4C15, OXCT1, P4HA1, P4HA2, P4HB, PA2G4, PACSIN2, PAICS, PALLD, PALM2AKAP2, PANK4, PAPSS2, PCBP1, PCBP2, PCMT1, PCNA, PDCD6IP, PDIA3, PDIA4, PDIA6, PDLIM1, PDLIM2, PDLIM5, PDLIM7, PEPD, PFKP, PFN1, PGAM1, PGD, PGK1, PGM1, PGM3, PHGDH, PKM, PLEC, PLIN3, PLOD2, PLS1, PLS3, PML, POLDIP3, POTEE, PPIA, PPP1CB, PPP1R12A, PPP1R18, PPP2CA, PPP2CB, PPP2R1A, PPP2R2A, PPP2R5D, PRDX4, PRDX6, PRKAR1A, PRKAR2A, PRKCSH, PRKDC, PRMT5, PSMA3, PSMA5, PSMA6, PSMC1, PSMC2, PSMC3, PSMC4, PSMD1, PSMD12, PSMD13, PSMD2, PSMD4, PSMD5, PSME1, PTBP1, PTPN14, PUF60, RAB5C, RAD23B, RAD50, RAI14, RAN, RANGAP1, RARS1, RASA1, RBBP4, RBBP7, RCN1, RDX, RPS27A, RPS3, RPS4X, RRBP1, RTN4, RUVBL1, RUVBL2, S100A10, S100A11, SAMHD1, SBSN, SCIN, SCRN1, SDF4, SEC23A, SEC24D, SEC31A, SEPTIN11, SEPTIN6, SEPTIN7, SEPTIN8, SEPTIN9, SERPINB12, SERPINB3, SERPINH1, SF3A1, SF3A3, SFPQ, SHMT1, SHMT2, SHROOM2, SIPA1, SIPA1L3, SLC22A23, SLC25A5, SLC25A6, SMTN, SND1, SNRPA1, SNX2, SNX5, SNX6, SOD2, SORBS1, SORBS2, SPECC1L, SPTAN1, SPTBN1, SPTBN2, SQOR, SRP54, SRSF2, SSB, SSH1, ST13, STAT1, STAT3, STIP1, STK24, STK26, STRAP, SVIL, SYAP1, SYNCRIP, SYNPO, TADA2B, TAGLN, TAGLN2, TALDO1, TARDBP, TARS1, TCP1, TES, TFG, TFRC, TGM2, TGM3, THBS1, TJP1, TJP2, TKFC, TKT, TLN1, TMOD3, TMX3, TNPO1, TNS1, TPI1, TPM1, TPM2, TPM3, TPM4, TPP2, TPR, TRAP1, TRIM21, TRIM28, TRIP13, TRIP6, TTN, TUBA1A, TUBA1C, TUBA4A, TUBAL3, TUBB, TUBB1, TUBB2A, TUBB3, TUBB4B, TUBB6, TUBB8, TUFM, TWF1, TXNDC5, TXNRD1, UBA1, UBA2, UBA52, UBB, UBC, UBQLN1, UCHL1, UGDH, UGGT1, UGP2, UMPS, UNC45A, USO1, USP14, VARS1, VASP, VAT1, VCL, VCP, VIM, VPS35, VPS4A, WARS1, WDR1, XPO1, XRCC5, XRCC6, YBX1, YWHAB, YWHAE, YWHAG, YWHAH, YWHAQ, YWHAZ, ZNF185, ZYX

Column: pone.0100660.s003.xls-Mouse_Enrichment_-_Table_1_-_Ta-Unnamed_1
Caption: indicated identified proteins were enriched for gene sets in multiple functional pathways (Figure 3, **Tables S3**)  Enrichment analysis of murine pathways represented in NMMHCIIA-interacting proteins. (XLS)  Click here for additional data file
Genes (160): ABL1, ACTA1, ACTB, ACTG1, AKT1, ALB, APC, APP, AR, ARF1, ARRB1, ARRB2, ATM, ATXN1, BCL2, BRCA1, CALM1, CALM3, CAMK2A, CASP3, CASP8, CCT3, CDC42, CDH1, CDK1, CDK2, CDK5, CHD3, CHUK, CLTC, COPS5, CRK, CSNK1A1, CSNK1E, CSNK2A1, CSNK2A2, CTNNB1, DAPK1, DLG4, DYNLL1, EGFR, EIF1B, EPB41, ERBB2, ESR1, ESR2, FOS, FYN, GABARAP, GABARAPL1, GABARAPL2, GRB2, GRIN1, GRIN2B, GRK2, GSK3B, H2AX, HNRNPK, HSP90AB1, IKBKB, IKBKE, IKBKG, IL7R, ILK, IRS1, ITGB1, LIMK2, LRRK2, LYN, MAP1LC3A, MAP1LC3B, MAP3K1, MAP3K3, MAPK1, MAPK13, MAPK14, MAPK3, MAPK8, MDM2, MEPCE, MOS, MTOR, MYC, MYLK, NCK1, NFKB1, NFKB2, NPM1, NR3C1, NRK, PAK1, PCNA, PIN1, PLCG1, PLK1, PPP1CA, PPP2CA, PPP2R1A, PRKAB1, PRKACA, PRKACB, PRKCA, PRKCB, PRKCE, PRKDC, PTK2, PTK2B, PTPN6, RAC1, RELA, RFC1, RHOA, RIF1, RIPK2, RIPK3, RNPS1, ROCK1, ROCK2, RPS6KA3, SFN, SGCG, SGK1, SHC1, SLC2A4, SMAD1, SMAD2, SMAD3, SMAD4, SMAD9, SMARCA4, SMURF1, SNCA, SP1, SQSTM1, SRC, SRRM2, STAT3, STK10, SUMO1, SYK, TCP1, TGFBR1, TNFRSF1A, TNFRSF1B, TNIK, TRAF6, TTN, UBB, UBQLN4, ULK1, VCL, VHL, VIM, XPO1, YWHAB, YWHAE, YWHAG, YWHAH, YWHAQ, YWHAZ

Column: pone.0100660.s001.xls-Sheet_1_-_Table_1_-_Table_1-Unnamed_1
Caption: proteins in human podocytes as potential proteins which interact with the NMMHCIIA-enriched actin-myosin complex (**Tables S1**)  Murine NMMHCIIA-interacting proteins. (XLS)  Click here for additional data file
Genes (128): ABCE1, ACOX1, ACTA1, ACTR2, ACTR3, AJAP1, AKAP8, ANKLE1, ANKRD13A, ANKS1B, AP2A1, AP2A2, AP2B1, AP2M1, ARHGAP21, ARPC5L, AXIN2, BECN1, BTBD17, CDH18, CENPV, CFL1, CLSTN2, CMYA5, COL19A1, COL4A5, COL7A1, COPB1, CTHRC1, CTTNBP2, DNAH12, DNAH9, DOCK2, DYDC1, ECI2, EHBP1L1, EHHADH, FAM110A, FANCA, FANCF, GAS2L1, GSN, HMGB1, HMGB3, HSP90B1, IFT81, ITGA8, ITGB1, KIF13B, KIF15, KIF19, KIF5B, KPNA1, LRBA, LRP5, MARCKS, MAST4, MATR3, MPRIP, MSN, MTMR3, MYH10, MYH11, MYH14, MYH7, MYH9, MYL12B, MYL6, MYO18A, MYO18B, MYO1A, MYO5B, MYO6, MYO9A, MYOCD, MYOM1, NAA16, NES, NMT1, NPNT, OCLN, OFD1, PARK7, PDIA3, PEX3, PEX6, PHLDB3, PIPOX, PLXNA4, PPARGC1B, PPIB, PRDX1, PRDX5, RAD17, RDX, RPTOR, S100A9, SDCBP, SDK2, SHROOM1, SHROOM3, SNAP91, SNCA, SPIN1, SPTBN4, STXBP3, SWAP70, SYNPO2, SYNRG, SYT2, TBC1D5, TDRD9, TENM1, TLN1, TMEM102, TPBG, TRIM44, TRO, TTC8, TUBA8, TYSND1, UNC5C, UTRN, VIL1, VIM, VPS11, VWCE, ZAN
